Paper: PMC12460056
Gene lists read by software from the paper's tables and supplementary files (Rummagene). Names were converted to human gene symbols, whatever the organism studied; row order is not kept.

Column: rraf052.nxml-Table_4-Factors
Genes (13): CCL2, CCL5, CXCL10, CXCL9, IL13, IL15, IL17A, IL18, IL2, IL6, IL7, TSLP, XCL1
